Gene lists read by software from the paper's tables and supplementary files (Rummagene). Names were converted to human gene symbols, whatever the organism studied; row order is not kept.

Genes (54): CDH2 KDM6A GRIN1 CACNG2 PTPRT MECP2 CTCF SLC1A3 OPA1 CREBBP RAB3A ATRX KIF11 AP2M1 PVALB APBA2 DLGAP2 UBE3A PTPN11 FOXP1 DDX3X NLGN4X EP300 DYRK1A APP STX1B GAP43 KIF5C EPHB2 CDKL5 TBR1 EFNB1 PTEN PTCH1 EIF4E GRIA1 GPHN CTNND2 KDM5C STXBP1 GRM2 NTF4 GRIN2B NSD1 KRAS GAD1 RIMS1 UNC13A DRD2 GRIA2 FRMPD4 RAC1 BDNF HOMER1
Column: DataSheet1.docx-0-GENE
Caption: Click here for additional data file

Paper: PMC9868658
